Paper: PMC11464898
Source: Rummagene, which extracts columns of genes from supplementary tables. Genes are given as human symbols even where the study used another organism, and not in the table's order.

Column: 42003_2024_6997_MOESM3_ESM.csv--Unnamed_2
Genes (1250): SYNE3, ANK1, C19orf44, SEC13, LRRC56, SLAMF7, GUCA1B, OR8D1, GH2, GPR152, SRGN, DEPP1, YIPF3, ELF4, SPCS2, RC3H2, CDK5, RBP4, DBH, ERI3, ZNF586, NIBAN2, SYT6, NDRG2, WASHC3, COL6A5, APOBEC3G, NUP43, SIRT3, SIRT2, KCNK13, IQCK, ARK2C, MED21, TTC39B, FXR2, TAF6L, PELP1, ARPC1B, POMZP3, CA7, CFAP52, BCL2L13, KRTAP9-3, IFT70A, RPL31, PSG6, TEX55, SIGLEC5, CSRNP1, PDGFB, PSG1, FUT3, TRIM31, ZNF550, LRAT, WDR62, CNTN6, SLC35A2, ZSCAN16, HLA-DRB3, RUNX2, MUCL1, ZMYND12, LRRK2, SNCB, CKAP2L, SLC16A3, LCE3C, OR1A1, RNF170, FCGR2B, DTX3, ZNF638, ZNF655, SPMIP9, HOMEZ, OR1J4, HYAL2, PI4K2A, HCFC1R1, UGT1A10, LIPE, TPI1, BNC2, PMS2, POC1B, GPX5, NIBAN1, UBE2D3, KCNJ2, ADCY10, SPRED1, SLC9A1, PTPRE, AGAP4, ZCCHC9, FGF19, INTS3, SLC38A11, BAZ1B, HAO2, ZNF574, POM121, SAFB, PRELID1, FAM78A, MTF2, EXO5, BTBD9, TBX20, PADI4, CLEC5A, DBNDD2, METTL25B, IL15RA, SCTR, ZBTB4, AFF2, XYLT1, OR8D4, PIGO, COQ3, OR5B12, COL11A2, RBBP8NL, CDK17, TBC1D17, SLC43A2, PRR11, LY86, CMKLR2, BST1, CRTAP, PLA2G10, LTBP1, BAG3, ANKRD28, HOXB9, ZNF682, PTP4A3, ANOS1, HPCAL1, CCDC185, SPTBN2, MIGA2, MEIOB, HBG2, POLQ, NOBOX, GALNT12, RPUSD1, CARD9, RDH10, PROKR1, TAS2R41, POLE4, CPSF1, GOLM1, FPR3, CABLES2, ADSL, TOMM34, PLXNB1, TMPRSS4, FAM120AOS, ART5, TM4SF20, CHCT1, SDR9C7, GPR142, GBX2, KRTAP19-6, FSTL5, ANO8, KLC3, DEPDC7, GPR162, ALDH2, CD200, LAMTOR5, ANXA5, NTAN1, TJP2, DNALI1, PEX16, ADAM29, PSMC4, BCAM, LIFR, HIPK4, FAM174C, LGALS7B, PSEN1, TBX1, NTN3, ICAM2, SMPD4, H1-7, EMC1, C1orf21, PCDHA11, PRUNE1, PIR, NMNAT3, POLR2C, TMEM100, KLHL35, KIF3C, CHID1, FOXR2, TMEM242, CBLN4, RETREG1, IL10RB, CABYR, OR4C16, PDF, ZNF117, TFAP4, STK11, PLSCR3, TMIGD1, C11orf58, GNB1L, ZNF488, WDHD1, CGB1, OTOR, CCDC60, CIRBP, UBE2F, SPRED3, MYBPH, DPPA3, BAGE5, RPS6KA5, NR2E3, PGBD1, SLC29A1, SNX9, EDA, FN3KRP, DAZ1, LONP2, DNAH9, FAM107B, MLPH, NPHP1, BAIAP2, GPR62, DHX38, ANAPC13, MAFG, UBALD1, ALDOA, BHLHA15, LRRC52, KCNK1, NEU1, PACS1, ATF5, ATG101, TTPA, IPO4, CNPPD1, GAS1, WDR41, HEMK2, ABL1, KPNA6, MYEF2, ARSA, NT5C, CCDC167, PAGE2, ARHGEF17, IL10, ADGRF3, NHLH2, SIRAL1, ITPRIP, RAB34, SQOR, VRTN, KCNK5, PGLYRP2, NME5, TXK, EIF4G3, FRMD7, DPEP1, FOXP3, PPAN, ADRA2C, LRRC23, PPM1E, CLEC4A, ST6GAL1, ODF4, NANOS2, FCRL6, PEX10, FGF18, BNIP1, GLP1R, CHAF1A, C10orf88, PIGZ, PLCXD2, IGF2BP3, CDC45, GEM, DUOXA1, ZBTB46, ABCA2, FRA10AC1, NNMT, GYS1, TTC23, PSRC1, TMEM229B, AKNA, ASIC3, GPAA1, CHRND, PBXIP1, SFRP4, ZNF48, TAF1B, PRDM8, DOP1B, AKR1C8, STUB1, KLHL13, ARSD, MCM7, ADGRG4, KGD4, UBXN1, MTMR8, ZNF41, ZNF780A, ST8SIA4, ARHGAP22, ROPN1, NINJ1, GBA1, PPP2CB, ARID3A, ADCY6, DCAF10, NEK8, SH2B3, HHEX, DAD1, AGBL2, IDH3B, MYO7A, ADAP1, UNC13C, DEK, EEF2, DYSF, CSGALNACT2, MIOX, PAX9, CFAP157, TMX2, ANO1, CLDN4, TENM1, KLHL7, PKDCC, SKIC2, SLC2A14, STAB1, CDS2, ZNF670, DSP, STX4, MFNG, EPX, VGLL3, SYTL2, NDUFA7, LTA4H, GALNT6, SH2B1, OR1K1, RAN, PPP3CC, ACY3, CCDC174, LMTK3, ULK3, NDUFAF6, SFRP2, FLAD1, CSPP1, MYO18A, ARID4A, LAMTOR4, LPCAT3, IL20, CCDC42, BEND3, AMBP, MTG1, FAM76A, MUC7, SAMD8, MS4A1, GALM, OR6C76, PPIH, CDK16, HMGN2, DBX2, SNUPN, ITLN2, SALL4, NDC80, RASGRP2, NPFF, DBX1, PCP4, PEX26, RAB43, RAB8A, HRC, ITGB8, COMMD10, RHEX, TF, AQP8, DTNB, ZC3H12A, CHMP1B, B4GALT7, LOXL1, WBP1, NR5A1, NCR3, FASLG, LBX2, SNX31, NOTCH1, TMEM254, CPAP, AK9, IFT74, SLCO5A1, LIAS, POLR3H, LARGE1, TLCD1, PCDHA9, HTR2B, IFIT1, ZNF583, SLAIN1, SYK, PLRG1, PAX4, ATP13A3, ANGPTL8, C1orf52, NME6, VIM, WDFY2, PSG7, MMP24, GLRX2, ZP1, COMT, NXF1, SFT2D3, TMEM263, PLSCR4, KDM2B, GTF3C6, PLVAP, SERPINA6, POLE3, DCANP1, USP36, SPATC1L, AFM, KIF5A, LRP4, FABP6, CST3, DNHD1, PPP4R3A, ALPI, BATF2, H2AX, TBKBP1, NR1D2, NEBL, ABCB9, ZP2, CIMIP2A, ARHGEF16, IAH1, CCDC112, PIGT, BTNL3, DMRT3, HRK, FMNL1, MPST, AMMECR1L, DSCC1, ARHGAP27, TMEM69, UNC13D, SLC25A40, PRKAA2, EVPL, ZFYVE21, COPG1, CYP26C1, ZC3H12B, ISM2, PABPC3, SCN2B, ZKSCAN8, OR2W1, RAB26, PDIA5, SMARCA1, DAGLA, AQP7, ZNF331, IL17RA, TARBP1, TRUB1, ALCAM, SSTR2, AKR7L, WNT8B, OR13J1, TDO2, EGLN2, MBD3L2, WSB2, PGAM2, SFTPB, ETFB, CIMIP6, RAET1L, COX6B1, MECR, DNAJB12, FOXD4L6, DHX40, RBM26, GPR173, AADACL2, CASP8AP2, SAR1B, EPC1, GPAT2, RNF215, TIMP2, ENOSF1, KRT73, CLCN4, ZDHHC19, ZNF501, TM2D3, BLOC1S4, GSG1L, SNX18, ZNF100, BDNF, ZNF467, P2RY1, LCE1B, C1QTNF5, MANBAL, TCEAL2, CYP4F12, TCOF1, CXCR2, ZNF174, EIF4E3, REC8, TRIM3, SH3BGR, RANBP2, CCNT1, GDPD5, PSENEN, ULBP2, IRF7, TCHP, ZFP41, SHD, PHETA2, ZNF703, DDX54, CLMB, PPP1R16A, RP1, SUSD2, STAT2, MED9, RSKR, HERC5, DEF6, ATP5PB, TEC, DGAT1, OR5I1, CBR3, MT1A, GALNT5, SPATA31E1, TBC1D2, ITGA5, GATA6, ZBTB45, PAN2, RAD17, DAXX, RREB1, SLC39A14, RERE, USP19, RPL18, RCAN3, MARK4, CCDC93, CPXM1, ALDH7A1, BLZF1, SELL, CLIC3, FZD10, SST, MDFI, FAM90A1, OR4D9, CNN2, TXNDC12, LAMTOR2, KCNE5, SLC6A14, VMA22, CHCHD7, ELOF1, DHRSX, DRD5, MAGED1, TOR1A, C1orf146, C8orf82, SIAH2, TBL1Y, SCOC, MXD4, BAK1, SH2D3C, EFCAB3, CBR1, MOV10, NUP153, ZNF135, GJC2, IL21R, ZSWIM9, SPIN1, MEX3C, YIPF6, TEX30, SERPINB13, SHISA6, ZNF484, ARK2N, IFNA7, NLGN2, ADCK5, TMEM127, THPO, OR5K2, CILP, GTF2H1, PPIP5K2, FMO4, PTAFR, RHBDL1, LCE5A, RPL3L, JAG2, BCL2L1, ANKMY1, UCN, SEC61A2, FADS3, PDXP, OR3A3, IFNB1, RAD51B, PSD3, NPPA, PHC3, ZIC1, CLCN7, KPNA1, F2RL2, ZAP70, CMPK1, SHF, GPR45, SLC9D1, SOSTDC1, ZNF668, HASPIN, SRF, TSKS, GOLIM4, THRAP3, NSF, MKNK1, TNPO3, DNAJC8, TMUB1, ZFHX3, AJAP1, BRAT1, CNTN2, KIF17, NUMBL, GATA2, ULBP3, NUP93, IL17RB, POPDC2, JMJD8, CCDC12, NOS3, ROGDI, DPYS, ATL3, EGFR, TTF1, FFAR3, ZMAT5, ATP6V0A2, ATPSCKMT, SQLE, IGFBP6, MIA3, PDGFRL, CHPF, APOBEC3B, TMEM258, MASP2, CXADR, ZNF609, OAZ3, PLPBP, SLC38A7, SH3TC2, STAT5B, AMER3, SIGLEC1, ZNF653, TCN2, CHRNA3, HS1BP3, PRLH, MSC, SCPEP1, SLC67A1, C8B, SNTG2, LMNA, FGF14, ZNF461, BTBD2, GPR101, PTPRN, GOLT1B, FAP, TBX5, PCDHGB1, AMPH, NUP188, SLC8A2, RMDN3, APOBEC3C, MR1, CASTOR1, ZAN, IFNA16, PGRMC2, WNT9A, PCMTD1, SPINT2, RPGRIP1L, CD300LB, HRH2, MESP1, STC1, IL36A, NOL11, PILRB, CHRNA1, TMEM150A, AGPAT3, TMED2, TRAP1, CLYBL, GRAMD1A, KCTD14, COPRS, ATP9A, JKAMP, OLIG1, RCN3, POU2AF2, CYP4F3, MINAR1, RNASE10, RNASEK, LAD1, TUBGCP5, MPP2, WIPF2, PDE7A, NEURL4, PRSS3, AP1B1, SLC2A1, KDM3A, CYP27B1, PPP1R12C, SCAF11, PMAIP1, MPND, HES7, TMPPE, PDE6A, SCAF8, SLC22A15, C11orf24, MRGBP, ANKS6, C1orf159, CDKL1, KCNK16, UBR3, RASA2, ZNF317, MED22, PRM1, MAD2L2, FANCA, RBM12, MTMR7, MYOM3, FERRY3, HSD17B3, CLPTM1, IQSEC1, SSUH2, KRTAP10-9, ZNF611, TAS1R3, DOK7, ADAM18, PDCD2, NOLC1, LYPD2, PRKCD, ZIC5, SLC25A6, DMRT1, HAP1, EMX1, ATP8A1, PGAP2, RASL10B, GATA1, OR3A2, SLC22A8, ADGRB2, EIF2B4, ARNT, RBM33, DRC8, POLB, NADK, STK39, KLK8, SLC5A12, NUDT18, DNAAF3, ZSCAN10, ESAM, ZNF205, MSRB3, UCMA, SKP1, NR4A1, HMGB1, MROH2B, PIK3R5, FANCG, ZNF576, UFD1, ADPRM, SLC16A5, HLA-G, VDR, HSFX1, ANKHD1-EIF4EBP3, PCGF6, NODAL, NEK7, ZNF367, IMPA2, HCAR3, FGF4, SELENOS, UBR5, SLC20A2, CREG2, GZMM, ZNF33B, STOML3, GLO1, ZNF593, ARL14, EBF2, TMEM123, ENTPD7, RNF25, CEP290, DYRK4, UBE2J2, NUDT13, RCVRN, OR51F1, PTHLH, METTL13, ADORA2B, AVPR1A, SPI1, TBC1D24, TAF7, NCOA4, CTSE, HDGFL2, SIGMAR1, XTBD1, ITGA3, GTF2I, FAM194C, GINM1, KCNC2, EIF2AK2, RTCB, KPNB1, IGSF3, CIDEB, ST7, RIGI, LAGE3, SDSL, REEP4, PSORS1C2, LIPJ, ABCA5, ZNF768, FEM1B, PARP1, ESPNL, OIT3, SLC30A2, PDCD7, PKHD1, GRINA, NOG, ELOVL3, PFKP, KIF21A, FHOD3, GLUD2, MAMLD1, SSPN, RPE65, RXFP2, RAB9B, ZNF775, SMC1A, RAD1, TSSK3, FAM219B, VDAC2, ZCCHC8, SCAMP2, LRGUK, OR10G8, SPATA21, TMOD3, CPT1C, TSKU, CSAG2, TOM1L2, ZFAND2B, GLT1D1, FCRL1, RGS19, ZDHHC2, RUNX1, SNRNP40, NPB, NEFM, ITPKA, PDCD1, CDKAL1, GTF2H3, PHAF1, CERT1, CDY2B, COL2A1, LILRB3, ST6GALNAC4, BCO1, ATP13A5, SETMAR, RAP2B, CASP10, SPANXN2, CCR3, KATNB1, SLC39A10, PLS1, ACAP1, CAPRIN1, JAG1, ZNF267, ATP6V1B1, CTF1, ZNF483, C2CD4A, ADAT3, MRPL46, BRMS1, NXNL2, GFM2, CDC7, PRAG1, HYLS1, EPHA7, SSTR4, NDUFA8, CDK20, HEATR5B, PRSS38, DNAJC25, WBP4, STK32A, DUOX1, ZNF322, ADHFE1, ESRRA, IMPA1, USP45, ARL5B, FAM220A, AXDND1, PAPPA, GSTT2, COMMD9, SUGCT, FGD3, GPX2, NOM1, NUB1, TIPE1, PRCD, ROR2, ABCF2, SMDT1, PCYT1A, LHX5, MMP11, KIF1C, RABEPK, RGS16, PUS1, FOXD4L1, NEDD4, KCTD8, LRRFIP1, IKBKE, LETM1, PYROXD2, CDC34, CCDC184, ELK4, RNF157, FAM110A, GPSM2, ZMYM4, OPRD1, NLRC5, DYNLL1, ZBTB43, SGCA, DEGS1, RIT1, CYB561D1, IL18, FNTB, DOLPP1, PLIN1, FXN, HTR5A, H3C2, CLIC2, CCL25, SBK1, ABHD16B, HK3, ABCB11, TNFRSF11B, PLEKHJ1, ARFIP1, SLC2A8, SRD5A2, ATP5PO, VPS52, DNAH2, EPG5, MTUS2, DMWD, FUT1, WNK4, RHBDF1, PTPA, CRTC1, CXXC4, ATP2A1, HRH1, ALKBH1, CNTN5, MACROH2A1, TUBA4A, MBNL3, APOBEC3H, COL7A1, GZMB, ACOX2, LATS1, HES1, RSBN1, CCDC150, MRM1, MAP2K7, GALNT15, CEND1, TBC1D3B, MT1M, STAR, DHDH, STT3A, CCT3, TSPO2, RCC1, TMEM222, PSEN2, ABTB3, MFAP5, ZNFX1, DNAAF8, GRB10, KLF13, ZNF626, TBC1D4, BCKDHA, KIR3DL1, IL1R2, PRPF4, ATG9A, LMNTD2, TEX26, SEC61B, FXYD5, DUSP18, TLR2, YWHAQ, PALM2AKAP2, FUBP3, NUTF2, KRT18, LMTK1, CCRL2, WNK1, AFF4, ITM2A, OBSCN, LRRC24, MRGPRF, PRSS57, LYPD3, ZNF318, PLA1A, ELK1, AQP5, RASGRP4, KRTAP4-5, LIN54, CASP7, PES1, CMTM1, CIMIP4, PPP1R42, VPS4A, NMRAL1, MRGPRE, KRTAP5-1, TIAM2, SYNDIG1, INO80B, CNN1, DCP1B, H3C6, RGS1, CRP, ABT1, AR, UNG, PRKD2, KCNK15, NOS1, PLCD1, AP3D1, IL36R, EXOSC1, CGRRF1, RNASE7, GSTT2B, OR5C1

Column: 42003_2024_6997_MOESM4_ESM.csv--Supplementary_Data_file_2_Sequences_of_the_primer_pairs_used_for_RT-qPCR
Genes (17): SLC6A12, PSEN2, LURAP1L, HES1, SLC6A9, ARG2, RPS18, HES7, NOTCH1, AKR1B1, GNE, GAPDH, PSEN1, SLC2A1, GLS, JAG2, JAG1

Column: 42003_2024_6997_MOESM6_ESM.xlsx-Fig_4b-Unnamed_1
Genes (427): SLC19A2, GPHB5, C11orf86, TMEM68, PAQR5, NR2F2, TSPAN5, SLC38A5, ZNF354C, KCNK5, CTCF, BCL2L11, SLC31A2, TBC1D4, CREB5, USP9X, NR1D2, BCLAF1, CHTOP, FBXW10, MTF1, FCAMR, TACC1, ZNF740, ZNFX1, TMEM170A, CBL, TSLP, BCL2L14, GLDC, GPR84, ANXA13, GSTA4, PKNOX2, PRAMEF7, HDLBP, ZNF345, CYP17A1, RANBP3L, TBC1D25, SLC6A6, CORIN, NLGN1, HOXD12, CCDC63, BLOC1S3, C5orf46, PDGFA, FBXO33, SLCO1A2, ATP1B3, SLC20A1, NCOA3, SAFB2, SPDYA, IFIT1B, NDRG1, TRIM43, PRG4, CNNM3, ACRV1, ZNF311, RTN4RL2, VCPIP1, ZSWIM3, HSPB8, TANC2, OR52D1, PLCL1, ST6GALNAC6, MRAP2, TGFBR3, CFL1, GSPT1, KLF4, LYAR, SIRAL2, POU2F3, SNX25, GLUL, EXTL3, EEIG1, SLC1A3, NFKBIA, MEX3C, STC2, DHX15, CCDC126, AVPI1, OR7D4, ST6GALNAC3, LRRIQ4, TSC22D3, ELF3, KRT24, DRAM1, FABP9, TMEM216, TRAT1, CHRNA9, CLGN, ERG, IQCF3, KIAA2013, MCHR1, MMP12, CAPNS2, CHSY1, NR6A1, SLC2A1, OR8I2, CACNG3, FLVCR1, KIF3C, ARL4A, DMRT3, QRICH1, MKLN1, CPEB2, CDX1, ARIH2, DEFB131A, IER5L, PLAGL2, OR52E1, TFRC, SLCO4A1, YOD1, PPARGC1A, MARCHF1, SERPINB9, ERRFI1, LDAF1, LIG4, PPP4R4, AKR1B1, SLC35C1, CNNM2, NRSN1, IER3, CYTH1, NPY1R, SMAD7, CNTF, MOB3C, SSUH2, BAALC, SLC10A5, TRAFD1, SPEN, SERPINB2, TIMP3, LURAP1L, ZNF697, SERPINC1, MALT1, SLC6A9, SIAH2, GCNT2, BACH2, ZDBF2, EFCAB6, RAB7B, GJB3, PLCXD1, SOX4, CPVL, FAM107B, CST2, SLC6A12, ZBTB2, PRKAA2, ORM1, GDF15, ERICH2, B3GNT2, CRKL, GLCCI1, RRH, TOR1AIP2, CLEC7A, FAM81B, LCORL, MTUS2, CCDC86, TRIP10, ARL5B, NRP1, BCL2L10, CD101, PHF1, IER5, PRSS12, OTUD1, IL1RAP, AKAIN1, SYT12, SORBS1, TNFSF9, RFX3, DBP, ZNF778, TUBGCP4, CTH, CHKA, TTC8, MXI1, FBXO27, BCL6, HECTD2, NYNRIN, GNE, NEBL, UNC5C, THRA, MPP7, GCM1, CXCR4, CRY1, PTPN13, DCUN1D2, LRRC8D, RFPL4B, STATH, ATP1B1, DUSP5, ARG2, CFB, OPN3, FST, ETNPPL, LGALS16, GAL3ST4, C2orf15, ZNF565, CFAP54, ELSPBP1, CEBPB, DDX10, MSL1, YPEL5, ADARB1, CD44, CD58, ASB6, THAP11, DEFB109B, ITGA2B, C2orf66, SLC10A1, CXXC1, SLC4A11, ACER2, SLC16A1, CD53, CLDN1, CAMK1G, CTNNA2, GPER1, ASCC1, NDN, CCDC152, SOD2, HFM1, ANKRD30B, TNFSF15, IL2RG, IDO1, IER2, OTOA, CHST12, ANKRD13C, RASSF5, DENND2D, CNOT12, IRS2, SLC38A2, TENT5A, FNDC9, KCTD2, GSK3B, FMOD, AP5M1, VEGFA, CSK, CDC42EP4, UGDH, GAP43, RBFOX1, RAB17, SERTAD1, DYRK3, GPC6, NOL4L, TSC22D2, OR10H2, RLF, CYP3A5, IGFBP3, SBSN, KCNA4, PDP2, GLS, FOXQ1, CCL28, EEFSEC, FOXB1, SPSB1, GEMIN4, NUP50, SPACA5B, TMOD3, SMC6, PGM2L1, RAB33A, PDE4A, XKR9, FBXO32, FUT4, JMY, PROK2, CAST, TBX3, KPNA5, FNDC7, CCNG2, COL4A4, GJB5, ZNF639, PDCD2L, NKAP, HHATL, FABP2, NOG, PLA2G4D, GPR87, ACKR3, CHAC1, ADAMTS3, IL1R1, SPACA5, BMX, FBXO44, PRMT2IP, ENTREP1, DFFB, GNAT3, CREBRF, GPR132, LYPD3, LUZP1, TMEM236, VAV3, OLFM1, SPX, SNAPC1, ECM2, FHL3, PIK3R3, ADAMTS1, TKTL2, DLGAP1, ALPK2, SLC44A3, BICD2, F2RL2, RUFY4, STK17A, PPARA, BKGD, ZBTB38, IFFO2, DDIT4, ZPLD1, BMP6, CPEB4, SGTA, ARHGAP18, DESI2, DACH1, CXCR1, DEFB4B, EGR1, ARMC3, ALKBH5, MBTD1, SRPX, JADE2, OR2G6, MMP13, GCC1, HEMGN, SMIM13, DEFB128, CD14, SLC27A5, COL21A1, OTUD3, NR2F1, ZBTB21, THPO, ESCO1, OR51B6, FBXO31, TRIM47, HES7, H1-0, DEF6, KCNIP3, ZNF747, GID4, COL6A3, DKK1, TSPAN2, CBX6, EGLN3, PRRG4, BMP2, ARL4C, SULT1B1, TRIB1, AMER1, AQP3, CNTNAP3B, CDKN1A, MBNL2, CYTH2

Column: 42003_2024_6997_MOESM6_ESM.xlsx-Supplementary_Fig_1e-NOTCH1
Genes (5): PSEN2, PSEN1, JAG1, HES7, JAG2

Column: 42003_2024_6997_MOESM6_ESM.xlsx-Supplementary_Fig_4i-symbol
Genes (94): ZBTB38, PRSS12, SERPINB2, GPR87, CCDC86, BMX, GNE, GLS, COL21A1, CHRNA9, ANKRD13C, ANXA13, SLC6A12, CNTNAP3B, CYP17A1, SLC2A1, PRG4, HFM1, SORBS1, RAB17, PRRG4, LFNG, PPARGC1A, TKTL2, XKR9, CLDN1, FUT4, RFPL4B, CNOT12, RAB7B, FMOD, OTUD3, TNFSF15, OR8I2, SLC5A3, TIMP3, KDM1A, TSC22D3, LURAP1L, ATP1B1, IQCF3, NRP1, EEFSEC, DACH1, C2orf15, AKR1B1, TGFBR3, KIF3C, MTUS2, HES7, LIG4, CLEC7A, DDIT4, CCL28, SRPX, EEIG1, VAV3, TBC1D4, CD58, ELF3, OTOA, PIK3R3, KCNA4, KPNA5, ACER2, GPER1, BKGD, ARHGAP18, TNFSF9, DENND2D, C21orf91, NYNRIN, CTNNA2, CYP3A5, MPP7, IL1R1, ARG2, FBXO27, UNC5C, CAMK1G, PKNOX2, OR52E1, CCNG2, RANBP3L, SLC44A3, MRPS6, RASSF5, DEFB4B, TTC8, NR2F2, CHAC1, CTH, TMEM216, EGLN3
